Paper: PMC8155613
Gene lists read by software from the paper's tables and supplementary files (Rummagene). Names were converted to human gene symbols, whatever the organism studied; row order is not kept.

Column: fgene-12-680413.nxml--Genes; fgene-12-680413.nxml--Symbol
Caption: influence of clinical stages and ultimately obtained 10 independent prognostic factors, as shown in **Table 2**  Stages were introduced as covariates to obtain significant prognostic genesCXCL9ETV7GBP4TRBC2GBP1P1CD3EUSP30-AS1TRBV28TAP1PSMB9
Genes (6): CD3E, TAP1, GBP4, ETV7, PSMB9, CXCL9
